Source: Rummagene, which extracts columns of genes from supplementary tables. Genes are given as human symbols even where the study used another organism, and not in the table's order.

Genes (11): ARHGAP18, CEBPA, CKB, FOLR2, IFI44, LEF1, OLR1, PKD2, PLXNC1, SAMD9, SLAMF9
Column: cancers-16-02313.nxml-Table_2-Unnamed_0

Paper: PMC11240363
